Paper: PMC12835092
Gene lists read by software from the paper's tables and supplementary files (Rummagene). Names were converted to human gene symbols, whatever the organism studied; row order is not kept.

Column: 10565_2026_10142_MOESM1_ESM.docx-2-Gene
Genes (10): MFN1, DENR, COL1A1, MFF, MFN2, OPA1, SPHK1, ACTB, FIS1, ACTA2
